Paper: PMC11724222
Gene lists read by software from the paper's tables and supplementary files (Rummagene). Names were converted to human gene symbols, whatever the organism studied; row order is not kept.

Column: ALL-80-342-s001.docx-4-Switched_B_cells
Genes (45): JUNB, USP17L22, PTP4A1, SORCS1, CACNA1I, JUN, CXCL16, UBQLN1, H2AC17, CD69, COL22A1, RPL39L, SCGB3A2, CABP7, CDK6, FBN2, MUC4, TOP2A, AP2M1, MCM6, IL2RA, ALK, PPM1A, MTTP, MKI67, GABARAPL1, PIK3R2, HSPA1B, SEMA3B, BIRC2, KIF1A, RYR1, ACOX1, APBB2, RNF11, CPT1A, NXT1, L1CAM, ERI1, MUC16, PMAIP1, COL20A1, USP17L2, RNF125, H2BC9
